Paper: PMC11496143
Source: Rummagene, which extracts columns of genes from supplementary tables. Genes are given as human symbols even where the study used another organism, and not in the table's order.

Column: fendo-15-1468824.nxml-Table_1-Gene_symbol
Genes (50): ACTB, ADRA2A, AGPAT2, AKT2, ATP6V1A, B4GALT7, BSCL2, CAV1, CAVIN1, CCL2, CCL3, CDH23, CIDEC, CXCL8, FBN1, FGF21, FOS, GLMN, IL7R, INSR, KCNJ6, KRAS, LEP, LIPE, LMF1, LMNA, LMNB1, LMNB2, LPIN1, LPIN2, METTL9, PCK1, PCYT1A, PIK3CD, PIK3R1, PLIN1, POLD1, POLR3A, PPARA, PPARG, PSMB4, PSMB8, PTPRC, RETN, SAT1, SREBF1, SUMO1, TBC1D4, USP8, ZMPSTE24

Column: fendo-15-1468824.nxml-Table_4-S_no
Genes (24): ACTB, ADRA2A, AKT2, ATP6V1A, B4GALT7, CAVIN1, CCL2, CCL3, CXCL8, FBN1, GLMN, IL7R, KCNJ6, LIPE, LMNA, LMNB1, METTL9, PCK1, PIK3CD, PIK3R1, PPARA, PTPRC, SUMO1, TBC1D4

Column: fendo-15-1468824.nxml-Table_4-Gene
Genes (13): ACTB, BSCL2, CAV1, CXCL8, FOS, LMNA, LMNB1, PIK3CD, PLIN1, PPARG, SAT1, SUMO1, TBC1D4

Column: fendo-15-1468824.nxml-Table_5-S_no
Genes (36): ACTB, ADRA2A, AGPAT2, ATP6V1A, B4GALT7, CAV1, CAVIN1, CCL2, CDH23, CIDEC, FBN1, GLMN, IL7R, INSR, KCNJ6, KRAS, LEP, LMF1, LMNA, LMNB1, LPIN1, LPIN2, METTL9, PCK1, PIK3CD, PLIN1, POLD1, POLR3A, PPARA, PPARG, PSMB8, PTPRC, SREBF1, TBC1D4, USP8, ZMPSTE24

Column: fendo-15-1468824.nxml-Table_5-Gene
Genes (5): PCYT1A, PPARA, PSMB8, SAT1, TBC1D4
